Gene lists read by software from the paper's tables and supplementary files (Rummagene). Names were converted to human gene symbols, whatever the organism studied; row order is not kept.

Genes (19): CCT4, CD74, CLDN4, CRACR2B, FADS2, FASN, FN1, GNAS, HMGB2, HNRNPUL2, MYL12B, NDUFB2, PRKCSH, RHOB, SCD, SRSF1, STMN1, TMBIM6, TMEM123
Column: 41467_2025_56618_MOESM1_ESM.pdf-3-gene

Genes (19): ACTB, ACTG1, ANXA2, GSTP1, PFN1, PKP1, PPIA, PTMA, RPL18, RPL24, RPL36, RPL5, RPL8, RPL9, RPS17, RPS4X, SFN, TAGLN2, TMSB10
Column: 41467_2025_56618_MOESM1_ESM.pdf-4-gene

Genes (1639): A2M, A2ML1, AAMDC, ABCA3, ABCA7, ABCF3, ABHD14A, ABHD4, ABLIM1, ACAA1, ACER3, ACTB, ACTG1, ACTN1, ACTN4, ACTR2, ACTR3, ADAM15, ADCY3, ADI1, AEBP1, AFDN, AGAP2, AGO2, AGPAT2, AGR2, AHCY, AHNAK, AHNAK2, AKAP9, AKR1A1, AKR1B10, AKR1C1, AKR1C2, AKT1S1, ALDH16A1, ALDH2, ALDOA, ALG3, ANGPTL4, ANKLE2, ANKRD12, ANKRD28, ANO10, ANP32B, ANTKMT, ANXA1, ANXA2, ANXA5, ANXA7, ANXA8, ANXA8L1, AP2M1, AP2S1, AP5B1, AP5Z1, APBA2, APBB2, APCDD1, APLP2, APOBEC3G, APOC1, APOE, APP, APRT, AQP1, AQP3, ARF1, ARF5, ARF6, ARFGEF2, ARHGAP10, ARHGAP4, ARHGAP45, ARHGAP5, ARHGDIB, ARHGEF10L, ARHGEF12, ARHGEF3, ARHGEF40, ARID1B, ARID3A, ARID4A, ARID5A, ARID5B, ARLN, ARNT, ARPC1A, ARPC1B, ARPC2, ARPC3, ARPC4, ARPC5, ASCL2, ASH2L, ASL, ASMTL, ASNS, ASPRV1, ATAD1, ATF4, ATF6B, ATG12, ATG16L2, ATL2, ATOX1, ATP1A1, ATP1B3, ATP2A2, ATP2B4, ATP5F1A, ATP5F1B, ATP5F1C, ATP5F1D, ATP5F1E, ATP5IF1, ATP5MC2, ATP5MC3, ATP5ME, ATP5MF, ATP5MG, ATP5MJ, ATP5MK, ATP5PB, ATP5PD, ATP5PF, ATP5PO, ATP6AP1, ATP6AP2, ATP6V0B, ATP6V0D1, ATP6V0E1, ATP6V1G1, AURKAIP1, AVEN, B2M, BABAM1, BAD, BAG1, BAIAP3, BCAM, BCAP31, BCL2L12, BGN, BICD2, BICDL1, BIN3, BIRC2, BOK, BOLA3, BRD9, BRF1, BRF2, BRK1, BRPF1, BSG, BST2, BTF3, BTG1, BZW1, C15orf61, C19orf33, C19orf53, C1QB, C1R, C1S, C1orf216, C2, C20orf204, C2CD2L, C3, C6orf136, C6orf62, CA12, CA2, CAB39, CADM4, CALD1, CALM1, CALM2, CALML3, CALML5, CALR, CAMTA2, CANX, CAP1, CAPG, CAPN1, CAPN2, CAPNS1, CAPZA1, CAPZB, CARS2, CASP14, CAST, CAV1, CAVIN1, CBLC, CBR1, CBX3, CCDC106, CCDC167, CCDC57, CCDC80, CCDC88B, CCL19, CCL2, CCL21, CCM2, CCNB1IP1, CCND1, CCND2, CCNE2, CCNI, CCS, CCT2, CCT3, CCT4, CCT6A, CCT7, CD14, CD151, CD164, CD24, CD320, CD3D, CD4, CD44, CD47, CD52, CD59, CD63, CD68, CD74, CD79A, CD81, CD9, CD99, CDC25B, CDC37, CDC42, CDH1, CDH11, CDH3, CDK5RAP1, CDSN, CDV3, CEBPB, CEP250, CERCAM, CERS5, CES2, CFAP36, CFDP1, CFL1, CGGBP1, CHCHD2, CHCHD6, CHD1, CHD6, CHFR, CHST11, CIRBP, CIRSR, CITED4, CKAP4, CLASRP, CLCA2, CLDN1, CLDN3, CLDN4, CLEC2D, CLIC1, CLSTN1, CLTA, CLTB, CLTC, CLU, CNBP, CNFN, CNN2, COL14A1, COL17A1, COL18A1, COL1A1, COL1A2, COL3A1, COL4A1, COL4A2, COL5A1, COL5A2, COL5A3, COL6A1, COL6A2, COL6A3, COL7A1, COL8A2, COMMD1, COMMD6, COMP, COPS7A, COPS9, COQ4, CORO1A, CORO1B, CORO2A, CORO7, COTL1, COX4I1, COX5A, COX5B, COX6A1, COX6B1, COX6C, COX7A2, COX7B, COX7C, COX8A, COXFA4, COXFA4L2, CPNE1, CPSF1, CPVL, CRABP2, CRACDL, CRACR2B, CRCT1, CRELD2, CROCC, CSDE1, CSF1, CSF1R, CSKMT, CSNK2B, CST3, CST6, CSTA, CSTB, CTDNEP1, CTDSPL, CTIF, CTNNA1, CTNNB1, CTSA, CTSB, CTSC, CTSD, CTSK, CTTN, CTU2, CUTC, CUX1, CX3CL1, CXADR, CXCL10, CXCL14, CXCL9, CXXC5, CYB5R1, CYCS, CYP27A1, DAPK3, DAZAP1, DAZAP2, DBI, DBNL, DCAF6, DCN, DCTN2, DCXR, DDAH1, DDB1, DDB2, DDIT3, DDRGK1, DDT, DDX17, DDX21, DDX3X, DDX5, DEAF1, DEFB1, DEFB103A, DEFB103B, DEGS1, DENND10, DENND1A, DEPP1, DERL3, DESI1, DHCR24, DHX16, DLG1, DMAP1, DMKN, DNAJB1, DNAJB2, DNAJB6, DNAJC1, DNAJC7, DOCK6, DPH3, DPM2, DPP7, DPP9, DPYSL3, DSC1, DSC2, DSC3, DSG1, DSG3, DSP, DST, DSTN, DVL1, DYNC1H1, DYNC2I2, DYNLL1, EBAG9, ECHDC2, ECM1, EDF1, EEF1A1, EEF1B2, EEF2, EEIG1, EFEMP2, EFHD2, EI24, EIF1, EIF1AD, EIF1AX, EIF2S2, EIF3A, EIF3B, EIF3C, EIF3CL, EIF3E, EIF3F, EIF3G, EIF3H, EIF3K, EIF3M, EIF4B, EIF4G1, EIF4G2, EIF5, EIF5A, EIF5AL1, EIF5B, EIF6, ELL2, ELN, ELOB, ELOF1, ELOVL1, EMC3, EMP1, EMP2, ENAH, ENG, ENO1, ENPP1, ENSA, EPAS1, EPHB3, EPN1, ERAL1, ERI3, ERMP1, ESRP1, ETF1, ETFB, ETS2, EVA1B, EXD3, EXOC5, EXOSC1, EXOSC10, EXOSC2, EZH2, EZR, FAAH, FABP5, FADS2, FAH, FAIM2, FAM117A, FAM162A, FAM174C, FAM193B, FAM3A, FAP, FARP1, FARSB, FASN, FAT1, FAU, FBF1, FBL, FBLN2, FBN1, FCER1G, FDFT1, FDPS, FGFBP1, FGFR1, FGFR3, FHIP2A, FKBP10, FKBP1A, FKBP8, FLG, FLG2, FLNA, FLNB, FLOT2, FN1, FNBP4, FOXP4, FSCN1, FSTL1, FSTL3, FTH1, FTL, FUOM, FUS, FXYD3, FZD2, G3BP1, GALK1, GANAB, GAPDH, GAR1, GAS6, GATA3, GATC, GDI2, GEMIN4, GET3, GGH, GHITM, GIPC1, GJA1, GJB2, GJB6, GLCCI1, GLG1, GLO1, GLRX3, GLTP, GM2A, GMFG, GMPPA, GNAI2, GNAI3, GNAS, GNB1, GNB2, GNG5, GNL2, GPC1, GPNMB, GPR108, GPR15LG, GPRC5A, GPS1, GPSM1, GPX1, GPX3, GPX4, GRK3, GRN, GSK3A, GSN, GSPT1, GSTM3, GSTO1, GSTP1, GUK1, GYPC, H1-10, H2AJ, H2AZ1, H3-3A, H3-3B, HADHA, HAGHL, HCFC1R1, HCST, HDAC5, HDAC6, HDGF, HDLBP, HEBP2, HELZ2, HES1, HIF1A, HIGD1A, HINT1, HMGA1, HMGB1, HMGB2, HMGN1, HMGN2, HNRNPA0, HNRNPA1, HNRNPA2B1, HNRNPA3, HNRNPAB, HNRNPC, HNRNPD, HNRNPDL, HNRNPF, HNRNPH1, HNRNPK, HNRNPL, HNRNPM, HNRNPR, HNRNPU, HNRNPUL2, HOOK3, HOPX, HPS6, HSBP1, HSD17B1, HSP90AA1, HSP90AB1, HSP90B1, HSPA4, HSPA5, HSPA8, HSPA9, HSPB1, HSPG2, HSPH1, HTRA1, HYI, ID1, IDH3G, IDUA, IER5L, IFI16, IFI27, IFI27L1, IFI44L, IFI6, IFITM3, IFNGR1, IFT25, IGFBP2, IGFBP3, IGFBP4, IGFBP5, IGFBP6, IGFBP7, IGFL1, IKZF3, IL10RA, IL1RN, ILF2, ILF3, ILKAP, IMPA2, IMPDH2, INAFM1, INPP4B, INPP5D, INPP5J, INTS8, IQGAP1, IRAK1, IRF2BP2, ISG15, ISLR, ITGA3, ITGA5, ITGA6, ITGAV, ITGB1, ITGB4, ITGB5, ITGB6, ITM2B, ITSN1, IVL, JAG1, JAG2, JAK1, JAK3, JCHAIN, JMJD6, JPT1, JTB, JUNB, JUP, KARS1, KAT6B, KATNA1, KCNAB2, KCTD10, KDELR1, KDELR2, KDM4B, KHDRBS1, KIAA1217, KIF13B, KIF5B, KLF5, KLF6, KLF9, KLK10, KLK11, KLK5, KLK6, KLK7, KMT2B, KMT2E, KPNB1, KRAS, KRT1, KRT10, KRT14, KRT15, KRT16, KRT17, KRT2, KRT5, KRT6A, KRT6B, KRT6C, KRT75, KRT8, KRT80, KRT86, KRTDAP, KTN1, LAD1, LAMA3, LAMB2, LAMB3, LAMC2, LAMP1, LAMP2, LAMTOR1, LAMTOR2, LANCL1, LAP3, LAPTM4A, LAPTM5, LARP1, LARP1B, LARP7, LCE3D, LCE3E, LCK, LCP1, LDHA, LDHB, LGALS1, LGALS3, LGALS3BP, LGALS7, LGALS7B, LGALSL, LIMA1, LIMCH1, LIMK1, LINGO1, LLGL1, LMAN2, LMF1, LMNA, LNPK, LRATD1, LRP10, LRRC59, LRRC8A, LRRFIP1, LRWD1, LST1, LTB4R, LTBP3, LTF, LUC7L, LUC7L3, LUM, LY6D, LY6E, LYL1, LYNX1, LYPD3, MACF1, MACROH2A1, MAF, MAFB, MAGEF1, MAGI1, MAGOHB, MAL2, MALL, MAP1S, MAP2K2, MAP3K14, MAP3K6, MAP4, MAP4K2, MAP7D1, MAPK6, MAPK9, MAPKAPK5, MARCKS, MATCAP1, MAVS, MBD2, MCL1, MCTS1, MDH2, MED13L, MED25, MEN1, METTL16, MFAP4, MGMT, MGP, MIB2, MICAL1, MICALL2, MICOS10, MID1IP1, MIDN, MIF, MIIP, MKNK1, MKNK2, MLST8, MMP1, MMP14, MMP2, MMP3, MMP9, MOB1A, MORC2, MORF4L1, MORF4L2, MPND, MPST, MPZL2, MRFAP1, MRPL2, MRPL21, MRPL23, MRPL51, MRPL52, MRPL54, MRPS21, MRPS22, MS4A6A, MSMO1, MSN, MST1R, MT1E, MT2A, MTDH, MTG2, MTMR12, MTPN, MUC1, MUCL1, MUS81, MVP, MX2, MYH10, MYH9, MYL12A, MYL12B, MYL6, MYL6B, MYL9, MYO1B, MYO1G, MYO9B, MZT2A, MZT2B, NAA10, NAA50, NACA, NACA2, NANS, NAP1L1, NCCRP1, NCKAP1, NCKAP1L, NCKAP5L, NCOR2, NDRG1, NDUFA1, NDUFA10, NDUFA11, NDUFA12, NDUFB1, NDUFB10, NDUFB2, NDUFB3, NDUFB4, NDUFB7, NDUFB9, NDUFC1, NDUFS1, NDUFS5, NDUFS6, NDUFV3, NEBL, NECTIN1, NEDD8, NEFL, NEK7, NELFE, NELL2, NFATC4, NFE2L1, NFIC, NGRN, NHERF1, NHERF2, NHP2, NIBAN2, NICOL1, NINJ1, NIT2, NME1, NMRAL1, NNMT, NOMO2, NOP10, NOP53, NOP56, NOPCHAP1, NOTCH3, NPC2, NPM1, NR1H2, NR4A1, NRP1, NSMCE1, NTMT1, NUCKS1, NUCLEOLIN, NUP214, NUP93, NXN, OASL, OAZ1, OCIAD2, ODC1, OGFRL1, OPTN, ORC2, OSBPL8, OST4, P4HA2, P4HB, PA2G4, PABPC1, PAF1, PAFAH1B3, PALLD, PAQR4, PARK7, PARN, PCBP2, PCCB, PCIF1, PCNA, PDCD4, PDCD5, PDGFRA, PDGFRB, PDIA3, PDIA6, PDZK1IP1, PEBP1, PER1, PERP, PEX11G, PEX14, PFDN5, PFN1, PGAM1, PGLS, PHB2, PHF11, PHF13, PHF21A, PHKB, PI3, PIGQ, PIH1D1, PILRA, PIM2, PITX1, PKM, PKNOX1, PKP1, PKP3, PLAC9, PLEC, PLEKHO2, PLIN2, PLK1, PLK2, PLLP, PLP2, PLPPR2, PLS3, PLSCR1, PLTP, PLVAP, PLXNA1, PLXNB2, PLXND1, PMEPA1, PMP22, PNISR, PNMT, PNP, PNPLA6, PODNL1, PODXL, POLR2A, POLR2E, POLR2J, POLR2L, POMP, POR, POSTN, PPA1, PPDPF, PPHLN1, PPIA, PPIB, PPIH, PPL, PPM1G, PPP1CA, PPP1CB, PPP1R14B, PPP1R1A, PPP1R1B, PPP1R37, PPP2CA, PPP4C, PRDX1, PRDX6, PRELID1, PRKAB1, PRKAR1A, PRKCSH, PRNP, PROM2, PROSER1, PRPF6, PRPSAP1, PRRC2C, PRSS23, PRXL2A, PRXL2B, PSAP, PSCA, PSMA1, PSMA4, PSMA7, PSMB1, PSMB2, PSMB3, PSMB4, PSMB5, PSMB6, PSMB7, PSMB8, PSMC5, PSMD1, PSMD2, PSMD3, PSMD4, PSMD8, PSME1, PSME2, PSTPIP1, PTBP1, PTBP3, PTGDS, PTGES3, PTGFRN, PTMA, PTMS, PTOV1, PTP4A1, PTP4A2, PTP4A3, PTPRC, PTPRF, PTPRJ, PTRH1, PUS3, PWP1, PWWP2B, PXDN, PYCARD, PYGL, PYURF, QSOX1, R3HDM2, RAB10, RAB11A, RAB11FIP1, RAB18, RAB25, RAB3A, RAB3GAP1, RAB3IL1, RAB7A, RABGAP1L, RAC1, RACK1, RAD23B, RALBP1, RALGAPA2, RAMP2, RAN, RAP1B, RARS2, RASA2, RASGRP2, RASSF3, RBIS, RBL1, RBM3, RBM42, RBM8A, RBP1, RBX1, RECQL4, RECQL5, REEP5, REEP6, RELCH, RER1, REX1BD, RGS1, RHCG, RHOA, RHOB, RHOC, RIOK1, RMND1, RNASE1, RNASET2, RND3, RNF135, RNF149, RNF170, RNF187, RNH1, ROMO1, RPL10, RPL10A, RPL11, RPL12, RPL13, RPL13A, RPL14, RPL15, RPL18, RPL18A, RPL19, RPL21, RPL22, RPL22L1, RPL23, RPL23A, RPL24, RPL26, RPL27, RPL27A, RPL28, RPL29, RPL3, RPL30, RPL31, RPL32, RPL34, RPL35, RPL35A, RPL36, RPL36A, RPL36AL, RPL37, RPL37A, RPL38, RPL39, RPL4, RPL41, RPL5, RPL6, RPL7, RPL7A, RPL8, RPL9, RPLP0, RPLP1, RPLP2, RPN1, RPN2, RPS10, RPS11, RPS12, RPS13, RPS14, RPS15, RPS15A, RPS16, RPS17, RPS18, RPS19, RPS2, RPS20, RPS21, RPS23, RPS24, RPS25, RPS26, RPS27, RPS27A, RPS28, RPS29, RPS3, RPS3A, RPS4X, RPS4Y1, RPS5, RPS6, RPS7, RPS8, RPS9, RPSA, RRAS, RRBP1, RSL1D1, RSRP1, RTN4, RTRAF, RUVBL1, S100A10, S100A11, S100A14, S100A16, S100A2, S100A4, S100A6, S100A7, S100A7A, S100A8, S100A9, SACK1H, SAMM50, SARAF, SASH1, SAT1, SBSN, SCAF1, SCD, SCNN1D, SCP2, SCX, SDC1, SDHB, SEC13, SEC14L2, SEC23A, SEC61A1, SEC61B, SEC61G, SELENOP, SELENOW, SEMA3B, SEMA4B, SERBP1, SERF2, SERINC2, SERP1, SERPINB1, SERPINB13, SERPINB3, SERPINB4, SERPINB5, SERPINE2, SERPINH1, SET, SF1, SF3B1, SF3B4, SF3B5, SFN, SFPQ, SFSWAP, SGTA, SH3BGRL3, SH3BP5L, SIGLEC1, SIGMAR1, SIRAL2, SKP1, SLC16A2, SLC16A3, SLC25A24, SLC25A3, SLC25A5, SLC25A6, SLC2A1, SLC2A4RG, SLC2A8, SLC33A2, SLC35A2, SLC38A2, SLC39A6, SLC3A2, SLC43A1, SLC49A3, SLC4A5, SLC67A1, SLC7A1, SLC7A5, SLC8B1, SLC9A8, SLFN13, SLIRP, SLPI, SLURP1, SMCHD1, SMG9, SMYD2, SNAPC3, SNF8, SNRPB, SNRPD2, SNRPD3, SNRPF, SNRPG, SNTA1, SNX3, SNX33, SNX8, SOD2, SOD3, SON, SOX4, SP6, SPAG9, SPARC, SPIN1, SPINK5, SPINK6, SPINT2, SPRR1A, SPRR1B, SPRR2A, SPRR2B, SPRR2D, SPRR2E, SPRR2F, SPRR2G, SPRR3, SPSB1, SPTBN1, SPTSSA, SQLE, SRGN, SRM, SRP14, SRP72, SRP9, SRPX2, SRR, SRRM2, SRRT, SRSF1, SRSF11, SRSF2, SRSF3, SRSF5, SRSF9, SSR1, SSR2, SSR3, SSR4, SSTR2, ST14, STAMBP, STAT1, STAT5A, STK17A, STK24, STK4, STMN1, STMP1, STRAP, STRN3, STT3A, STT3B, STUB1, SUB1, SUGP1, SULF2, SUMO2, SURF1, SURF4, SVIL, SYDE1, SYK, SYNCRIP, SYNGR2, SYPL1, TACC3, TACSTD2, TAGLN, TAGLN2, TALDO1, TANC2, TAP1, TAPBP, TARBP1, TAX1BP1, TAX1BP3, TBC1D10A, TBC1D23, TBCA, TBXAS1, TCEA2, TCEA3, TCF25, TCN1, TDRD3, TESK1, TESMIN, TEX10, TEX2, TFF3, TFG, TGFBI, TGFBR2, TGM1, THBD, THBS1, THBS2, THOC5, THOC6, TIGD5, TIMM13, TIMM29, TIMM8B, TIMP1, TJP3, TKT, TLE5, TM7SF2, TM9SF3, TMA7, TMBIM1, TMBIM6, TMED10, TMED2, TMED3, TMED9, TMEM101, TMEM123, TMEM14B, TMEM154, TMEM160, TMEM184A, TMEM259, TMEM45A, TMEM54, TMEM59, TMEM86A, TMSB10, TMSB4X, TMX1, TNC, TNFRSF14, TNFRSF1A, TNFRSF21, TNFRSF4, TNNT1, TNS4, TOLLIP, TOM1L2, TOMM20, TOMM7, TP53I3, TP63, TPBG, TPI1, TPM2, TPM3, TPM4, TPSB2, TPT1, TRA2B, TRAF5, TRAM1, TRAP1, TRAPPC4, TRIM14, TRIM22, TRIM25, TRIM29, TRIM47, TSPAN33, TSPO, TSR2, TTC31, TTI1, TUBA4A, TUBB, TUBB2A, TUBB4B, TUBB6, TUFM, TWF1, TXN, TXN2, TXNDC17, TXNIP, TXNL4A, TXNRD2, TYMP, TYROBP, UBA1, UBA52, UBA6, UBAP2L, UBB, UBC, UBE2D2, UBE2D3, UBE2I, UBE2L3, UBE2M, UBE2W, UBL5, UBL7, UBR2, UBXN1, UCK1, UFD1, UGP2, UPP1, UQCR10, UQCR11, UQCRB, UQCRC1, UQCRH, UQCRQ, UXS1, UXT, VAMP8, VAPA, VARS1, VAV1, VCAM1, VCL, VCP, VDAC1, VDAC2, VEGFB, VIM, VMP1, VPS13D, VPS29, VPS45, VSIR, VWF, WARS1, WASF2, WDFY3, WDR1, WDR13, WDR46, WDR73, WDR74, WIPF1, WNK1, XAB2, XBP1, XIAP, XPO6, XRCC5, XRCC6, YBX1, YBX3, YIPF4, YTHDC1, YWHAB, YWHAE, YWHAG, YWHAH, YWHAQ, YWHAZ, ZDHHC12, ZFAND3, ZFP36, ZFP36L1, ZFP36L2, ZFPL1, ZFR, ZG16B, ZMAT5, ZMYND19, ZMYND8, ZNF185, ZNF207, ZNF217, ZNF337, ZNF33B, ZNF362, ZNF524, ZNF592, ZNF644, ZNF668, ZNF771, ZNF787, ZNF791, ZNF83, ZNF91, ZNRD2, ZNRF1, ZSWIM8, ZYX
Column: 41467_2025_56618_MOESM4_ESM.xlsx-Fig2d-gene

Genes (760): A2M, AAMDC, ABCA3, ABCA7, ABCF3, ABHD14A, ABHD4, ACAA1, ACER3, ADAM15, ADCY3, ADI1, AEBP1, AFDN, AGAP2, AGO2, AGPAT2, AGR2, AHCY, AKAP9, AKR1A1, AKT1S1, ALDH16A1, ALG3, ANGPTL4, ANKLE2, ANKRD12, ANKRD28, ANO10, ANTKMT, AP5B1, AP5Z1, APBA2, APBB2, APOBEC3G, APOC1, AQP1, ARF5, ARF6, ARFGEF2, ARHGAP10, ARHGAP4, ARHGAP45, ARHGAP5, ARHGEF10L, ARHGEF3, ARHGEF40, ARID1B, ARID3A, ARID4A, ARID5A, ARID5B, ARNT, ASCL2, ASH2L, ASL, ASMTL, ASNS, ATAD1, ATF6B, ATG12, ATG16L2, ATL2, ATP5PD, ATP5PO, ATP6AP1, ATP6V0D1, AURKAIP1, AVEN, BABAM1, BAD, BAIAP3, BCAM, BCL2L12, BGN, BICDL1, BIN3, BIRC2, BOK, BOLA3, BRD9, BRF1, BRF2, BRK1, BRPF1, BSG, BST2, BTG1, C15orf61, C1QB, C1R, C1S, C1orf216, C2, C20orf204, C2CD2L, C3, C6orf136, CADM4, CALML5, CAMTA2, CAPG, CARS2, CAVIN1, CBLC, CCDC106, CCDC167, CCDC57, CCDC80, CCDC88B, CCL19, CCL2, CCL21, CCM2, CCNB1IP1, CCNE2, CCS, CCT4, CD14, CD320, CD3D, CD4, CD52, CD68, CD74, CD79A, CDH11, CDK5RAP1, CEP250, CERCAM, CERS5, CES2, CFAP36, CFDP1, CGGBP1, CHCHD6, CHD1, CHD6, CHFR, CHST11, CIRSR, CLASRP, CLDN3, CLDN4, CLU, CNN2, COL14A1, COL3A1, COL4A1, COL6A2, COL8A2, COMMD1, COMP, COPS7A, COQ4, CORO1A, CORO1B, CORO2A, CORO7, COX5A, CPNE1, CPSF1, CPVL, CRABP2, CRACDL, CRACR2B, CRELD2, CROCC, CSF1, CSF1R, CSKMT, CTDSPL, CTIF, CTSK, CTU2, CUTC, CUX1, CX3CL1, CXCL10, CXXC5, CYP27A1, DAPK3, DCAF6, DCXR, DDAH1, DDB2, DDIT3, DDRGK1, DDT, DEAF1, DENND10, DENND1A, DEPP1, DERL3, DESI1, DHX16, DLG1, DMAP1, DNAJB2, DNAJC1, DNAJC7, DOCK6, DPH3, DPM2, DPP7, DPP9, DPYSL3, DVL1, DYNC2I2, EBAG9, ECHDC2, ECM1, EEIG1, EFEMP2, EFHD2, EIF1AD, EIF3B, EIF3F, EIF3G, ELN, ELOF1, EMC3, ENPP1, EPHB3, ERAL1, ERI3, ERMP1, ETFB, EVA1B, EXD3, EXOC5, EXOSC1, EXOSC10, EXOSC2, EZH2, FAAH, FADS2, FAH, FAIM2, FAM117A, FAM174C, FAM193B, FAM3A, FAP, FARP1, FARSB, FASN, FBF1, FBLN2, FCER1G, FDPS, FGFR1, FHIP2A, FKBP10, FKBP8, FLNA, FN1, FNBP4, FOXP4, FSTL1, FSTL3, FUOM, FUS, FZD2, GALK1, GANAB, GAR1, GAS6, GATA3, GATC, GEMIN4, GET3, GLCCI1, GLG1, GMFG, GMPPA, GNAI2, GNAS, GNL2, GPR108, GPRC5A, GPS1, GPSM1, GPX3, GRK3, GSK3A, GSTM3, GYPC, HAGHL, HCFC1R1, HCST, HDAC5, HDAC6, HELZ2, HES1, HMGB2, HNRNPUL2, HOOK3, HPS6, HSD17B1, HSPA4, HSPB1, HYI, IDH3G, IDUA, IER5L, IFI27, IFI27L1, IFI44L, IFT25, IGFBP2, IGFBP4, IKZF3, IL10RA, ILKAP, INAFM1, INPP4B, INPP5D, INPP5J, INTS8, ISG15, ISLR, ITGA5, ITGB4, ITGB6, ITSN1, JAG2, JAK1, JAK3, JCHAIN, JMJD6, KAT6B, KATNA1, KCNAB2, KCTD10, KDM4B, KIAA1217, KIF13B, KLF9, KMT2B, KMT2E, KPNB1, KRAS, KRT10, KRT17, KRT8, KRT86, LAMB2, LAMTOR2, LANCL1, LARP1B, LARP7, LCK, LCP1, LGALS1, LIMCH1, LIMK1, LINGO1, LLGL1, LMF1, LMNA, LNPK, LRRC8A, LRWD1, LST1, LTB4R, LTBP3, LTF, LUC7L, LUC7L3, LUM, LYL1, MAGEF1, MAGI1, MAGOHB, MAP1S, MAP3K14, MAP3K6, MAP4K2, MAPK9, MAPKAPK5, MATCAP1, MAVS, MCTS1, MED13L, MED25, MEN1, METTL16, MFAP4, MGMT, MGP, MIB2, MICAL1, MICALL2, MID1IP1, MIF, MIIP, MKNK1, MLST8, MMP9, MORC2, MPND, MPST, MRPL2, MRPL21, MRPL23, MRPL51, MRPL54, MRPS22, MS4A6A, MST1R, MTG2, MTMR12, MUC1, MUCL1, MUS81, MVP, MX2, MYH10, MYL12B, MYL6B, MYL9, MYO1G, MYO9B, MZT2A, NAA10, NANS, NCKAP1L, NCKAP5L, NCOR2, NDRG1, NDUFA1, NDUFA12, NDUFB2, NDUFB3, NDUFB9, NDUFC1, NDUFS1, NDUFV3, NEBL, NEK7, NELFE, NFATC4, NFIC, NHERF2, NICOL1, NINJ1, NIT2, NMRAL1, NOP53, NOPCHAP1, NR1H2, NR4A1, NRP1, NSMCE1, NTMT1, NUP214, NUP93, NXN, OASL, OGFRL1, OPTN, ORC2, OSBPL8, P4HA2, PAF1, PAFAH1B3, PAQR4, PARN, PCCB, PCIF1, PDCD5, PDGFRA, PDGFRB, PER1, PEX11G, PEX14, PGLS, PHF11, PHF13, PHF21A, PHKB, PIGQ, PIH1D1, PILRA, PIM2, PITX1, PKNOX1, PLAC9, PLEKHO2, PLIN2, PLK1, PLK2, PLLP, PLP2, PLPPR2, PLSCR1, PLTP, PLVAP, PLXNA1, PLXND1, PMP22, PNISR, PNMT, PNP, PNPLA6, PODNL1, PODXL, POLR2E, POLR2J, POR, POSTN, PPHLN1, PPIB, PPIH, PPM1G, PPP1R1A, PPP1R1B, PPP1R37, PRKAB1, PRKCSH, PROSER1, PRPF6, PRPSAP1, PRXL2B, PSCA, PSMD4, PSTPIP1, PTGDS, PTOV1, PTP4A3, PTPRC, PTPRJ, PTRH1, PUS3, PWP1, PWWP2B, PXDN, PYURF, QSOX1, R3HDM2, RAB11FIP1, RAB3A, RAB3GAP1, RAB3IL1, RABGAP1L, RALBP1, RALGAPA2, RAMP2, RAP1B, RARS2, RASA2, RASGRP2, RASSF3, RBL1, RBM42, RECQL4, RECQL5, REEP6, RELCH, REX1BD, RGS1, RHOB, RIOK1, RMND1, RNASET2, RND3, RNF135, RNF170, RRAS, RSL1D1, RSRP1, RUVBL1, S100A14, S100A9, SAMM50, SASH1, SAT1, SCAF1, SCD, SCNN1D, SCX, SDHB, SEC14L2, SEC23A, SEMA3B, SEMA4B, SF3B4, SFSWAP, SGTA, SH3BP5L, SIGLEC1, SIGMAR1, SIRAL2, SLC16A2, SLC16A3, SLC25A24, SLC2A1, SLC2A8, SLC33A2, SLC35A2, SLC43A1, SLC49A3, SLC4A5, SLC67A1, SLC8B1, SLC9A8, SLFN13, SLPI, SMCHD1, SMG9, SMYD2, SNAPC3, SNF8, SNRPD3, SNTA1, SNX33, SNX8, SOD3, SOX4, SP6, SPAG9, SPARC, SPIN1, SPSB1, SRGN, SRPX2, SRR, SRRT, SRSF1, SRSF5, STAMBP, STAT5A, STK17A, STK4, STMN1, STRN3, STT3A, SUGP1, SURF1, SVIL, SYDE1, SYK, TACC3, TANC2, TARBP1, TAX1BP1, TAX1BP3, TBC1D10A, TBC1D23, TBCA, TBXAS1, TCEA2, TCEA3, TCF25, TDRD3, TESK1, TESMIN, TEX10, TEX2, TFF3, TGFBR2, THBS1, THOC5, THOC6, TIGD5, TIMM29, TIMP1, TJP3, TLE5, TM7SF2, TMBIM6, TMEM101, TMEM123, TMEM14B, TMEM160, TMEM184A, TMEM259, TMEM86A, TMX1, TNC, TNFRSF14, TNFRSF21, TNFRSF4, TNNT1, TOM1L2, TP53I3, TPM2, TRAF5, TRAP1, TRAPPC4, TRIM14, TRIM22, TRIM25, TRIM47, TSPAN33, TSR2, TTC31, TTI1, TXN2, TXNDC17, TXNRD2, TYROBP, UBA52, UBA6, UBAP2L, UBE2W, UBL7, UBR2, UBXN1, UCK1, UFD1, UQCRC1, UXS1, UXT, VARS1, VAV1, VCAM1, VEGFB, VIM, VPS13D, VPS45, VSIR, VWF, WDFY3, WDR13, WDR46, WDR73, WDR74, WIPF1, XAB2, XIAP, XPO6, YIPF4, YTHDC1, ZDHHC12, ZFAND3, ZFP36, ZFPL1, ZFR, ZG16B, ZMAT5, ZMYND19, ZMYND8, ZNF217, ZNF337, ZNF33B, ZNF362, ZNF524, ZNF592, ZNF644, ZNF668, ZNF771, ZNF787, ZNF791, ZNF83, ZNF91, ZNRD2, ZNRF1, ZSWIM8
Column: 41467_2025_56618_MOESM4_ESM.xlsx-Fig3a-gene; 41467_2025_56618_MOESM4_ESM.xlsx-SuppFig1-gene; 41467_2025_56618_MOESM4_ESM.xlsx-SuppFig4-gene; 41467_2025_56618_MOESM4_ESM.xlsx-SuppFig5b-gene; 41467_2025_56618_MOESM4_ESM.xlsx-SuppFig5c-gene

Genes (5): CLDN4, FASN, GNAS, MYL12B, SCD
Column: 41467_2025_56618_MOESM4_ESM.xlsx-Fig3b-gene

Genes (5): PFN1, RPL8, RPL9, RPS17, TAGLN2
Column: 41467_2025_56618_MOESM4_ESM.xlsx-Fig3c-gene

Genes (983): A2M, ABAT, ABCA5, ABCA8, ABCB1, ABCC2, ABHD11, ABTB2, ACE2, ACMSD, ACO1, ACOT11, ACOT7, ACOX2, ACP3, ACSF2, ACSL4, ACSM2A, ACSM2B, ACTA2, ACTB, ACTG1, ACTN1, ACTN4, ACY1, ACY3, ADAMTS1, ADAMTS16, ADAMTS17, ADAMTS9, ADGRF1, ADGRF5, ADIRF, ADM, AEBP1, AFAP1L2, AFM, AGMAT, AGXT2, AHCY, AHNAK, AHR, AIF1, AJAP1, AK4, AKAP12, AKNA, AKR1A1, ALAD, ALAS1, ALB, ALDH1A1, ALDH1A2, ALDH1B1, ALDH1L1, ALDH3A2, ALDH4A1, ALDH6A1, ALDH8A1, ALDOB, ALPK2, ALS2CL, AMN, ANK2, ANKS4B, ANPEP, ANTXR1, ANXA1, ANXA2, AOC1, APOE, APOM, AQP1, AQP2, AQP3, AQP6, ARG2, ARHGAP18, ARHGAP23, ARHGAP26, ARHGAP8, ARHGDIB, ARHGEF26, ARHGEF3, ARL4C, ARL4D, ARMH4, ARRDC2, ARRDC4, ASPA, ASPDH, ASPG, ASS1, ATF3, ATP10A, ATP1A1, ATP1B3, ATP6AP2, ATP6V0A4, ATP6V0B, ATP6V0D2, ATP6V1C2, ATP6V1G3, AZGP1, B2M, B4GALT5, BACE2, BAIAP2, BBOX1, BCAM, BCL3, BCL6, BGN, BHLHE40, BHMT, BHMT2, BIRC3, BST2, BTG1, BTG2, C11orf96, C12orf75, C1QA, C1R, C1S, C1orf198, C3, C3orf52, C7, CA2, CABP1, CADPS2, CALB1, CALD1, CAPG, CAPN2, CAPN3, CASR, CASZ1, CAV1, CAVIN1, CAVIN2, CCDC148, CCL2, CCN1, CCN2, CCNL1, CCSER1, CD14, CD151, CD163, CD24, CD34, CD44, CD47, CD55, CD74, CD81, CD9, CDC14A, CDH1, CDH16, CDH2, CDH5, CDH6, CDHR5, CDKN1A, CDKN1C, CDKN2AIP, CEBPB, CES3, CHDH, CHGB, CHI3L1, CHRNA4, CHSY1, CIITA, CIMAP1B, CITED2, CITED4, CKB, CLCN5, CLCNKA, CLCNKB, CLDN10, CLDN16, CLDN2, CLDN4, CLDN5, CLDN7, CLDN8, CLIC4, CLIC5, CLNK, CLTRN, CLU, CMBL, CNNM2, COBLL1, COL1A1, COL1A2, COL3A1, COL4A1, COL4A3, COL4A5, COL6A2, COLEC11, COTL1, CPE, CPED1, CPNE6, CR1, CRABP1, CRB2, CREM, CRHBP, CRIM1, CRIP1, CRIP2, CRISPLD2, CRYAB, CSRNP1, CSRP1, CTSB, CTSD, CTSH, CTXN3, CUBN, CXCL12, CXCL14, CXCL2, CXCR4, CYFIP2, CYP24A1, CYP2B6, CYP3A5, CYP4A11, CYP4F3, CYSTM1, DACH1, DAO, DCDC2, DCN, DCXR, DDIT3, DDIT4, DDN, DDR1, DDX3X, DEFB1, DEPDC7, DEPP1, DIO1, DMGDH, DMRT2, DNAJB1, DNASE1, DOCK5, DPEP1, DPF3, DPP6, DPYS, DSG2, DSTN, DUSP1, DUSP2, DUSP5, DUSP6, DUSP9, EAF2, EDNRB, EEF1G, EFNB1, EGF, EGFL7, EGR1, EGR3, EHBP1L1, EHD2, EHD3, EHHADH, ELF3, ELN, EMCN, EMP1, EMX1, ENG, ENPEP, EPAS1, EPB41L2, EPCAM, ERBB4, ESM1, ETFB, ETNK2, ETS1, ETS2, EXOSC7, F11, F3, FABP1, FABP3, FAM107A, FAM110C, FAM151A, FAM20C, FAM24B, FAM89A, FBLN5, FBP1, FCN3, FGF1, FGF9, FGL2, FILIP1L, FKBP5, FLNA, FLT1, FMN1, FMO1, FMO5, FN1, FN3K, FOS, FOSB, FOSL2, FOXC1, FOXI1, FREM1, FRMD1, FRY, FRZB, FSTL1, FSTL3, FTCD, FTL, FUOM, FUT6, FXYD4, FXYD6, FYB2, G0S2, G6PC1, GAD1, GADD45B, GALM, GAS6, GATA2, GATA3, GATM, GCGR, GDA, GDF15, GEM, GGACT, GGH, GIPC2, GJA5, GLUL, GLYAT, GLYATL1, GMNN, GOLM1, GP2, GPAT3, GPD1, GPR183, GPRC5A, GPT, GPX3, GRAMD1B, GRB14, GSN, GSTA1, GSTA2, GSTM3, GSTP1, HAAO, HABP2, HADH, HAGH, HAO2, HECW1, HECW2, HEPACAM2, HES4, HGD, HMGCS2, HNF1A, HNF4A, HOXD8, HPD, HS6ST1, HSD11B2, HSD17B14, HSPA1A, HSPA1B, HSPA2, HSPB8, HTRA1, ICA1, ICAM1, ID1, ID3, IDH2, IER2, IER3, IFI16, IFI27, IFITM3, IGFBP2, IGFBP3, IGFBP5, IKZF1, IL17RB, IL32, IL33R, IL6R, IL7R, INF2, INSYN1, IRF1, IRX1, IRX2, ITGA1, ITGA3, ITGA6, ITGA8, ITGAV, ITGAX, ITGB1, ITGB3, ITGB6, ITGB8, ITM2B, ITM2C, ITPKB, ITPKC, IVNS1ABP, IYD, JAG1, JCHAIN, JUN, JUNB, JUND, KCNC3, KCNC4, KCNH6, KCNJ1, KCNJ10, KCNJ15, KCNK5, KCTD12, KDM6B, KHK, KIAA1191, KIRREL1, KL, KLF10, KLF2, KLF4, KLF5, KLF6, KLHDC7B, KLHL3, KLK1, KLKB1, KMO, KNG1, KRT19, KRT7, KRT8, LAPTM4B, LAPTM5, LBH, LCP1, LDB2, LDHB, LDLR, LGALS1, LGALS2, LGALS3, LGMN, LHX1, LIMS2, LITAF, LMNA, LMO2, LMOD1, LRP2, LRRC2, LTBP4, LUM, LYZ, MACC1, MAF, MAFB, MAFF, MAGI2, MAL, MAL2, MAOB, MAP2K3, MAP3K8, MAPT, MARCKS, MCAM, MCL1, ME3, MECOM, MEIS1, MEIS2, MET, METRNL, MFAP4, MFGE8, MGAM, MGP, MGST1, MIDN, MIF, MIOX, MLXIPL, MME, MMP19, MMP7, MOB1B, MPC1, MPPED2, MRC1, MRO, MS4A6A, MS4A7, MSN, MSRA, MST1, MT-CYB, MT-ND1, MT-ND6, MT1E, MT1F, MT1G, MT1H, MT2A, MTURN, MUC1, MUC6, MXRA8, MYADM, MYC, MYH11, MYH9, MYL9, MYLK, MYO1E, MYO7B, MYOM3, NAMPT, NAT8, NAV2, NCOA7, NDNF, NDRG2, NEBL, NEDD9, NES, NFASC, NFE2L2, NFIL3, NFKB2, NFKBIA, NFKBIZ, NHEJ1, NHERF1, NHERF2, NHERF4, NKAIN4, NLRP3, NNMT, NOTCH3, NPDC1, NPHS1, NPHS2, NPL, NPNT, NQO2, NR4A1, NR4A2, NR4A3, NRGN, NRK, NRP1, NTNG1, NTRK3, NUAK2, NUPR1, NUS1, OLR1, OSMR, OTOGL, P4HA2, PAH, PALLD, PAPLN, PAPPA2, PARVA, PBLD, PC, PCK1, PCK2, PCOLCE2, PCSK1N, PDE1A, PDE7A, PDGFRB, PDLIM2, PDLIM7, PDZK1, PDZK1IP1, PEA15, PECAM1, PEPD, PER1, PFKFB2, PFKFB3, PGGHG, PHGDH, PHLDA1, PIGQ, PIGR, PIK3C2G, PIM1, PIM3, PIPOX, PKLR, PKM, PLA2G4F, PLA2R1, PLAAT4, PLAT, PLAU, PLAUR, PLCE1, PLCG2, PLG, PLK3, PLN, PLPP1, PLPPR1, PLSCR1, PLTP, PLXND1, PNP, PNRC1, PODXL, POSTN, POU3F3, PPDPF, PPP1CB, PPP1R12B, PPP1R14A, PPP1R15A, PPP1R1A, PRAP1, PRKD1, PRKG1, PROC, PRODH2, PROM1, PROM2, PROX1, PRR15L, PRSS23, PSAT1, PTBP3, PTGDS, PTGER3, PTH1R, PTN, PTP4A3, PTPRB, PTPRD, PTPRO, PTPRQ, PVALB, QDPR, QPRT, RAB11FIP3, RAB29, RALBP1, RALYL, RAMP3, RAP2C, RAPGEF3, RAPGEF5, RASD1, RASSF4, RBMS3, RBP4, RBP5, RCAN1, RCAN2, RDH10, REN, RENBP, RERG, RERGL, RGCC, RGL3, RGS1, RGS2, RGS5, RHBG, RHCG, RHOA, RHOBTB1, RHOBTB3, RIDA, RIPOR1, RIPOR3, RNASE1, RNF144B, RNF152, RNF186, RNF212B, RNPC3, RRAD, RRAS, RSAD1, S100A1, S100A10, S100A11, S100A2, S100A4, S100A6, SALL3, SAMHD1, SARDH, SAT2, SBNO2, SBSPON, SCIN, SCNN1A, SCNN1B, SCNN1G, SCO2, SCPEP1, SELE, SELENOP, SEMA3G, SEMA5A, SEMA6D, SERPINA1, SERPINA5, SERPINA6, SERPINB1, SERPINE1, SERPINF2, SERPING1, SFRP1, SFXN2, SGK1, SH3YL1, SHCBP1, SHOC1, SIM2, SLC12A1, SLC12A3, SLC12A6, SLC13A1, SLC13A2, SLC13A3, SLC16A12, SLC16A9, SLC17A1, SLC17A3, SLC20A1, SLC22A11, SLC22A12, SLC22A2, SLC22A5, SLC22A6, SLC22A7, SLC22A8, SLC23A3, SLC25A25, SLC25A44, SLC26A4, SLC26A7, SLC27A2, SLC28A1, SLC2A2, SLC2A9, SLC34A1, SLC34A3, SLC36A1, SLC36A2, SLC37A4, SLC38A1, SLC38A2, SLC39A5, SLC3A2, SLC44A2, SLC47A1, SLC47A2, SLC4A1, SLC4A11, SLC4A4, SLC4A9, SLC5A10, SLC5A12, SLC5A2, SLC5A3, SLC5A9, SLC60A1, SLC6A13, SLC6A19, SLC7A13, SLC7A7, SLC7A8, SLC7A9, SLC8A1, SLC9A3, SLC9A4, SLCO2A1, SLPI, SMAD6, SMIM24, SMIM5, SNTB1, SNX30, SOCS3, SOD2, SOD3, SORD, SOST, SOX4, SOX9, SPAG5, SPARC, SPARCL1, SPI1, SPINK1, SPIRE1, SPOCK1, SPOCK2, SPON2, SPP1, SPRY1, SPTBN2, SRGN, ST14, ST3GAL6, ST6GAL1, ST6GALNAC3, STAB1, STAP1, STAT1, STC1, STK17B, SUCLG1, SUGCT, SULT1C4, SYNE1, SYNPO, TACSTD2, TAGLN, TAMALIN, TBX2, TCF21, TCIM, TCN2, TEK, TES, TFAP2B, TFEC, TFPI2, TGFBR2, TGFBR3, TGIF1, THBS1, THY1, TIMP1, TIMP2, TIMP3, TINAG, TINAGL1, TIPARP, TJP1, TLN2, TM4SF1, TM7SF3, TMEM101, TMEM106A, TMEM174, TMEM176A, TMEM176B, TMEM178A, TMEM204, TMEM207, TMEM213, TMEM252, TMEM37, TMEM52B, TMEM72, TMPRSS2, TMSB10, TMTC2, TNC, TNFAIP2, TNFAIP3, TNFRSF12A, TNFRSF1A, TNFSF10, TNIK, TNNI1, TNNT2, TNS2, TNXB, TOP6BL, TPCN1, TPM1, TPM2, TPM4, TPPP3, TRIB1, TRIB2, TRIM22, TRIM50, TRIM6, TRPM3, TRPM6, TRPM7, TSC22D1, TSC22D2, TSPAN1, TSPAN2, TTC38, TTYH3, TYMP, TYRO3, UACA, UAP1, UBB, UBC, UCHL1, UGCG, UGT1A1, UGT1A9, UGT8, UMOD, UPB1, UPP1, UPP2, USH1C, USP2, VCAM1, VCAN, VDR, VEGFA, VIM, VMP1, VPS37B, VTCN1, VTI1A, VWA5B1, WEE1, WFDC2, WNK4, WT1, WTIP, XPNPEP2, YWHAZ, ZDHHC6, ZEB2, ZFP36, ZFP36L1, ZFP36L2, ZNF331, ZNF460, ZNF697, ZYG11A, ZYX
Column: 41467_2025_56618_MOESM4_ESM.xlsx-Fig3f-gene; 41467_2025_56618_MOESM4_ESM.xlsx-SuppFig6-gene; 41467_2025_56618_MOESM4_ESM.xlsx-SuppFig10-gene

Paper: PMC11814321 (part 1 of 2)
